Gene lists read by software from the paper's tables and supplementary files (Rummagene). Names were converted to human gene symbols, whatever the organism studied; row order is not kept.

Genes (20): AGMO, ARHGEF10L, ASPN, BTBD3, CMTM3, CRISPLD1, DHX58, DMRTA2, ECEL1, FAM120B, FDFT1, FSCN1, GGNBP2, HES4, HRNR, MTRF1L, NUTM1, NUTM2B, PTPRN2, TMEM131
Column: 12881_2018_595_MOESM1_ESM.xlsx-Sheet1-Gene_refGene
Caption: unknown or synonymous. Focusing on rare variants, we sought for those having frequencies < 0.0**1**  The putative genetic mutations in WES analysis. According to an assumed inheritance of autosomal recessive mode for this disease, we first analyzed the putative genetic mutations homozygous in the patient and heterozygous in both parents. After filtering, 29 variants were retained (see Sheet 1). We also analyzed the putative causal mutations present in the patient but not present in her parents. After filtering, a total of 521 suspicious mutations were screened out (see Sheet 2). (XLSX 298 kb)

Genes (327): AAK1, ABCF3, ADAM7, ADAMTSL3, AGAP5, AGMO, AHNAK2, AKR1B1, ANKK1, ANKLE1, ANKRD11, AOPEP, AQP11, AQP7, AQP9, ARHGAP21, ARHGEF10L, ARHGEF17, ARID3B, ARMC3, ASPN, ASTE1, ATAD3C, ATL2, ATN1, ATRN, ATXN1, BCAT1, BCL2, BCR, BDP1, BRF1, BTBD3, C11orf24, CARD6, CARHSP1, CASS4, CATSPER2, CCDC146, CCDC180, CCDC88C, CDC27, CDC42EP1, CDH11, CDH15, CEBPZ, CEMIP2, CFAP74, CHIT1, CIC, CLEC1A, CMTM3, COBLL1, COG6, COX6C, CPSF4, CRAT, CRB1, CREB3L1, CRISPLD1, CROT, CSPG4, CTDSP1, DACT2, DCHS2, DCTN1, DDIT4, DEAF1, DET1, DHX58, DICER1, DIDO1, DLX5, DMRTA2, DMXL1, DNAAF2, DNAJC2, DNMT3A, DPP4, DRC3, DSP, DUOX2, DZANK1, ECEL1, EFCAB6, EFNA3, EIF5, EIF5AL1, ELN, EP300, EP400, EPHA6, EVA1C, FADS6, FAM120B, FAM47C, FDFT1, FFAR3, FGD6, FHIP2B, FOXP2, FOXRED2, FRG2B, FRMD4A, FRMD8, FRRS1, FSCN1, FSD1L, FSIP2, GAA, GABRA6, GARIN2, GCGR, GCNA, GDF2, GGNBP2, GLDC, GOLGA8M, GON4L, GPR20, GPRIN3, GPT, GRIN1, GRIPAP1, GUF1, GXYLT1, HES4, HOGA1, HRNR, IFIH1, IGFBP2, IL2, IRF2BPL, ITGAE, ITGB1BP2, KDM6B, KIF27, KIR2DL3, KLHDC7B, KRT10, KRT18, KRT5, KRTAP10-10, KRTAP10-4, KRTAP5-7, KRTAP9-9, LAMA1, LDHAL6B, LHX5, LNP1, LSM3, LUZP1, MAMDC2, MAP3K19, MMP9, MORC3, MPRIP, MSTO1, MTRF1L, MUC12, MUC16, MUC4, MUC5B, MUC6, MYADML2, MYO19, MYO1A, NBPF15, NCAPG2, NDRG3, NEDD4L, NFATC1, NFE2L1, NHLH2, NKD2, NMNAT3, NOC4L, NOL6, NPHP4, NPIPA5, NRAP, NUFIP1, NUP85, NUTM1, NUTM2B, NWD1, OAS3, OLFM2, OR13C2, OR2T29, OR4M2, OR51G1, OR8G5, OR8U1, OTOP1, PABPC1, PABPC3, PADI3, PDE1B, PDGFD, PDLIM3, PDX1, PEPD, PES1, PFAS, PFKL, PGAP6, PHC1, PHF14, PLCG1, PLEKHB2, PMVK, PODXL, POTEF, POU4F2, PPP1R15A, PPP1R3F, PPP2R1B, PRDM2, PRSS3, PRTG, PTCH2, PTER, PTPRN2, PUM2, RABGAP1, RAG2, RBCK1, RBM15B, RBM20, RBMXL1, RLIM, RNF213, RNPEP, RP1L1, RPAP2, RYR3, SACK1H, SAMD4B, SAMD7, SCARF2, SEC14L5, SEC24D, SELP, SERPINE2, SGSM1, SKOR2, SLC1A4, SLC22A12, SLC25A16, SLC30A5, SLC35B2, SLC36A1, SLC38A10, SLC44A1, SLC4A2, SNX25, SNX31, SNX8, SORCS1, SOX8, SPAG1, SPG21, SPOUT1, SRCAP, SRPK3, SRRM2, STIL, STK38, SUSD3, TAB1, TAS1R3, TAS2R19, TAS2R30, TAS2R31, TAS2R46, TASOR2, TBL1X, TBP, TBX18, TBXA2R, TENM3, TEX36, THOC1, TJAP1, TLN2, TMEM116, TMEM131, TMEM252, TMEM67, TMEM68, TNFRSF19, TNNT1, TNR, TOB2, TP53BP1, TP53I13, TPTE, TPTE2, TRAK1, TSPEAR, TSTD3P, TTN, TUBGCP2, TUBGCP6, USF3, USP14, VSTM2L, VWDE, VWF, WDR89, WHRN, XKR4, ZBTB40, ZNF141, ZNF229, ZNF234, ZNF526, ZNF560, ZNF648, ZNF660, ZNF662, ZNF692, ZNF716, ZNF717, ZNF837, ZSCAN10
Column: 12881_2018_595_MOESM1_ESM.xlsx-Sheet2-Gene_refGene

Paper: PMC6086067
